Gene lists read by software from the paper's tables and supplementary files (Rummagene). Names were converted to human gene symbols, whatever the organism studied; row order is not kept.

Genes (83): F2 DSC1 CASP12 MAP1S PROCR IGFBP2 IGFBP7 LAMB2 TIMP2 DRGX ITIH4 H2AZ2 PTPRJ C8A KRT2 COL4A2 KNG1 HRG DSG4 DSG1 CD248 HP TF KLKB1 FSTL1 MASP1 CLEC11A JUP SERPING1 C7 LGALS7 IGFALS IGLL1 PLG AEBP1 FN1 HBB CLU CD5L APOE DMKN SERPIND1 APOH GULP1 LAMC1 C6 GP5 F5 MBL2 GP1BA ORM1 C3 CTNNA3 SERPINC1 RAI1 VTN GPC1 DCD SPARC DNTT APP AGT CFB GRIK4 F12 COL1A1 GC SELL C4A SERPINF1 NID2 IGFBP4 CDH13 IGFBP3 SERPINA3 SERPINA5 ORM2 ACTB DAG1 ALB SERPINA1 EMILIN1 PKP1
Column: SCI2016-1243659.nxml--Unnamed_1
Caption: blood circulation, related to cell growth, differentiation, and apoptosis, and proteins associated with inflammation (**Table 1**)  Function classification of OM-MSCs secreted proteinsGene nameTFDAG1AEBP1CFBKRT2FSTL1CLEC11AACTBLAMC1LAMB2HPDNTTJUPPKP1ITIH4CD5LMBL2HRGIGFBP3IGFBP2IGFBP4GPC1LGALS7DMKNRAI1PLGH2AFVMAP1SCLUGULP1CDH13FN1PTPRJGP5VTNSELLIGFALSDSG1DSC1NID2IGFBP7DSG4CTNNA3EMILIN1SPARCF2SERPINA5ORM1GCF12SERPINC1SERPINA1AGTKNG1APOHALBSERPING1GP1BAF5HBBPROCRAPOECOL4A2SERPINA3COL1A1KLKB1TIMP2CD248DCDC3IGHDIGHMIGHA1IGHA2SERPIND1C8AC4AC7C6IGLL1ORM2MASP1CASP12GRIK4APPDRGXSERPINF1

Paper: PMC4753338
